Paper: PMC7269905
Gene lists read by software from the paper's tables and supplementary files (Rummagene). Names were converted to human gene symbols, whatever the organism studied; row order is not kept.

Column: 41409_2019_766_MOESM8_ESM.docx-0-Genes
Caption: a LightCycler 480 (Roche). The primers used in this study were shown in Table **S2**  Table S2
Genes (26): RBM24 DLK1 UGCG MAP2K3 HSPG2 CCL2 GLUL CXCL12 IBSP EDNRB IER3 DCN FGF2 PDGFB ATF3 IL6 MN1 NT5E EGF AXL IGF2 FZD7 PDGFRB PDGFA CRIM1 GAPDH
